Paper: PMC8172583
Source: Rummagene, which extracts columns of genes from supplementary tables. Genes are given as human symbols even where the study used another organism, and not in the table's order.

Column: fcell-09-671806.nxml--Total_of_differentially_spliced_genes_10_transcript_adjusted
Caption: or transcription start sites of the genes in Table 2 and the genes of **Table 3**  Comparison between this study and published resultsRUNX1CDK2SH2B1TARS2CTTNVKORC1TRPT1TFR2AP1G2WNK4ARHGAP4STAT2
Genes (9): ANKRD13D CMC1 EXOC7 FLNB GNAL IFI16 NCOR2 SEC31A TMEM237

Column: fcell-09-671806.nxml--Gene
Caption: or transcription start sites of the genes in Table 2 and the genes of **Table 3**  Comparison between this study and published resultsRUNX1CDK2SH2B1TARS2CTTNVKORC1TRPT1TFR2AP1G2WNK4ARHGAP4STAT2
Genes (12): AP1G2 ARHGAP4 CDK2 CTTN RUNX1 SH2B1 STAT2 TARS2 TFR2 TRPT1 VKORC1 WNK4

Column: Table_3.XLSX-Supplementary_Table_3-gene
Caption: samples. This identified a total number of 310 genes that show differential transcript usage (**Supplementary Table 3**)  Click here for additional data file
Genes (302): ABR ACAD10 ACAP1 ACLY ACOX3 ACSM2B ADCY6 ADM2 AGO1 AIF1L AIG1 ALG14 ALKBH8 ANKRD13D ANKS6 ANXA2 APH1A APOBEC3D APP ARHGAP12 ARMC8 ASB1 ATP5F1C AURKA AXL B4GALT3 BAX BCAM BCCIP BEND7 BRD4 BTBD8 BTD C15orf40 CALM1 CAMK1 CASP9 CASZ1 CAV2 CCDC102A CCDC97 CCRL2 CD164 CD59 CDCA8 CDIN1 CDK11B CDK19 CDK2 CDKL5 CENPO CEP131 CFAP119 CIZ1 CMC1 COA1 COMMD4 COX10 CREB5 CSF3 CSNK1G3 CTNND1 CTTN CUL7 CXCL12 CYTH2 DCP2 DCTD DENND1A DENND5B DEPDC1 DGUOK DHTKD1 DHX33 DLG1 DMWD DNAAF3 DNMT3A DVL3 DYM EIF4A2 ELK1 EPDR1 ERCC1 ERCC2 ETFRF1 EXOC7 EYA2 FAIM FAM3A FBXO22 FHIP2B FLNA FLNB FOXK2 FSTL3 FTH1 G3BP1 GBA2 GFRA1 GLCE GLI4 GLRX5 GNAL GNL1 GOSR1 GPI H2AX H2AZ2 HAUS5 HMGXB4 HNRNPC HS1BP3 HSPA12A IBA57 ICAM2 ICMT IFI16 IFIH1 IFITM1 IFT22 IFT74 IKBIP IL1RAP ILF3 INF2 INO80E IRX4 ITGAE ITGB1BP1 ITSN1 JADE1 JPT2 KCNC4 KCNQ1 KCTD17 KHSRP KIF18B KIF23 KIF9 KRT17 KRT80 L2HGDH LARGE2 LARP6 LARS1 LHPP LIN52 LIPA LRIF1 LYNX1 MACF1 MACROH2A1 MAFA MAP2K4 MAP3K11 MAP3K15 MAP7D1 MARCHF3 MCTP1 MELK MESD MFF MORF4L1 MOSMO MRPL33 MRPS27 MSRB3 MTERF1 MTSS2 MUC1 MXRA7 MYO1B MYO5A NAA38 NAPG NCOA2 NCOR2 NDUFB10 NECAB2 NECTIN2 NEDD4 NME6 NSFL1C NTHL1 NUCKS1 PACRGL PAPSS2 PCBP2 PCGF1 PDCD2 PDPK1 PHF19 PHF20 PHF20L1 PICALM PILRA PINK1 PLAAT3 PLCD1 PLEKHM2 PLRG1 PNKP POLR1G POP1 POU6F1 PPARA PPFIA1 PPHLN1 PPP6R2 PRDM15 PROSER3 PTCH1 PUF60 PUS7L RAB31 RABGEF1 RAC1 RBBP6 RBL1 RCSD1 REEP4 RMDN2 RNF114 RNF166 RPL23A RPL36A-HNRNPH2 RPS6KA3 S100A4 SAT1 SCLY SDR39U1 SEC14L1 SEC31A SERF1B SFSWAP SH3YL1 SHQ1 SIRT2 SKP2 SLC25A39 SLC30A9 SLC38A1 SLC4A5 SLC66A1 SMIM30 SMTN SNCA SNRPB SPEG SPTAN1 SRI SSU72 STAT5A SUPT3H SYNJ2 SZRD1 TERF1 TERT TFAM TFPI TGM2 THAP2 THBS1 TLCD3A TMEFF2 TMEM145 TMEM237 TMEM254 TNFRSF1A TNNT1 TNS2 TNXB TPST1 TRIM25 TRIM26 TRIOBP TRMT10A UBE2A UBE2D4 UBE2E3 UBTF UMPS UNC13D USP10 VCF2 VKORC1 VPS13A VPS35 WDR20 WDR33 WTAP ZBTB32 ZC3H7A ZDHHC14 ZFHX3 ZHX3 ZMAT2 ZMIZ2 ZNF219 ZNF256 ZNF302

Column: Table_2.XLSX-supplementary_table_2-GeneID; Table_2.XLSX-supplementary_table_2-gene
Caption: log2–fold change in expression levels in combination with an adjusted p value < 0.05 (**Supplementary Table 2**)  Click here for additional data file
Genes (85): ACRBP ADAMTS4 ADGRF5 ALK ALPK3 ANGPT1 ANXA3 APOBEC3D B3GALT2 C4BPB CACNA1G CCDC87 CCL20 CFAP57 CLEC4F CMKLR2 COL11A2 COL20A1 COLQ CRB2 CSF2RB CSGALNACT2 DCP2 DDO DLX3 DNLZ DSC2 FAM110D FCRLA G6PD GJA5 GNPNAT1 HSD11B2 IFIT3 IQCN KCNC3 KRT16 LCN12 LGALS9C LIPH LMO2 LRRN4 LY6G6C MARCHF8 METTL27 MPZL3 MUC20 NCF2 NOVA1 OPN3 PCBP2 PCDH7 PILRA PLIN1 PRR15 RDH16 RIBC1 RNF112 RUBCNL SCN9A SDK2 SEMA6D SEPTIN1 SERINC4 SLC39A1 SLC6A16 SLC6A9 SMIM15 SMIM3 SPEM1 SPOCK1 SRD5A3 STC1 SUN3 SWI5 TBX21 TEKTIP1 TMEM150A TMEM255A TRAF1 TRIL TRIM71 TRPV1 UPK1B WFIKKN1
